Paper: PMC5980828
Gene lists read by software from the paper's tables and supplementary files (Rummagene). Names were converted to human gene symbols, whatever the organism studied; row order is not kept.

Column: APJCP-19-585.nxml--Gene
Caption: rs398652 and rs621559 with complex diseases and disorders with related references are indicated in **Table 3**  Genetic Association of Complex Diseases and Disorders (GAD)ANGABCB1SPENEPHB2PTP4A2PDE4DIPIL12RB2WDR65MTF1
Genes (9): ABCB1, ANG, CFAP57, EPHB2, IL12RB2, MTF1, PDE4DIP, PTP4A2, SPEN
